Paper: PMC12798357
Gene lists read by software from the paper's tables and supplementary files (Rummagene). Names were converted to human gene symbols, whatever the organism studied; row order is not kept.

Column: wjmh-44-194-s001.pdf-0-Germline
Genes (13): ATM, BRCA1, BRCA2, BRIP1, CHEK2, FANCA, GEN1, MSH2, MSH6, NBN, PALB2, RAD51D, RAD54L

Column: wjmh-44-194-s001.pdf-0-Somatic
Genes (9): ATM, BARD1, BRCA1, BRCA2, CDK12, CHEK2, FANCA, MLH1, PALB2
